Paper: PMC3954844
Gene lists read by software from the paper's tables and supplementary files (Rummagene). Names were converted to human gene symbols, whatever the organism studied; row order is not kept.

Column: pone.0091851.s010.xlsx-Sheet1-Ensembl_gene_ID
Caption: In total there are 18 potentially poly A (-) genes which are listed in **Table S2**  List of non-histone protein coding genes without poly A tail. From the differential expression between the groups RIN 10 and RiboMinus (RIN 2-6) we identify genes that have much higher expression in the RiboMinus group than in the RIN 10 group. Many of those genes are histone genes, known to be without poly A tail. This table lists other genes that potentially also lack a poly A tail judging from their expression profile (Figure 6c).(XLSX)  Click here for additional data file
Genes (10): AKAP19, ANGPT2, ERVFRD-1, KCNJ13, KLB, NIPAL4, TAS2R19, TAS2R30, ZBTB20, ZNF460

Column: pone.0091851.s010.xlsx-Sheet1-HGNC_symbol
Genes (11): AKAP19, ANGPT2, BLID, ERVFRD-1, KCNJ13, KLB, NIPAL4, TAS2R19, TAS2R30, ZBTB20, ZNF460
